Gene lists read by software from the paper's tables and supplementary files (Rummagene). Names were converted to human gene symbols, whatever the organism studied; row order is not kept.

Genes (7): NUCLEOLIN, PLAC8, C12orf57, BBS9, C9, POLR3H, TBL1XR1
Column: ml4c00297_si_001.pdf-16-Atom_2

Genes (7): C5, C3, C4A, SUPT20H, C9, C2, BBS9
Column: ml4c00297_si_001.pdf-17-Atom

Genes (6): C3, C5, C2, C7, C6, C4A
Column: ml4c00297_si_001.pdf-17-Atom_4; ml4c00297_si_001.pdf-17-Atom_5

Genes (5): C7, C9, PLAC8, SUPT20H, C12orf57
Column: ml4c00297_si_001.pdf-18-Atom_1

Genes (12): POLR3H, TBL1XR1, C6, SUPT20H, C4A, PLAC8, C9, C2, C3, C5, NUCLEOLIN, C12orf57
Column: ml4c00297_si_001.pdf-20-Atom_1

Genes (12): POLR3H, C12orf57, C7, NUCLEOLIN, C3, C6, TBL1XR1, SUPT20H, C2, C9, C5, PLAC8
Column: ml4c00297_si_001.pdf-20-Atom_2

Genes (12): C5, NUCLEOLIN, C12orf57, SUPT20H, TBL1XR1, C4A, C6, POLR3H, C7, C3, C2, PLAC8
Column: ml4c00297_si_001.pdf-20-Atom_3

Paper: PMC11403733
